Paper: PMC4885006
Source: Rummagene, which extracts columns of genes from supplementary tables. Genes are given as human symbols even where the study used another organism, and not in the table's order.

Column: fmed-03-00024.nxml--Gene
Genes (8): ATG16L1 CX3CR1 FUT2 IL12B JAK2 MAGI1 MMP3 NOD2
